Gene lists read by software from the paper's tables and supplementary files (Rummagene). Names were converted to human gene symbols, whatever the organism studied; row order is not kept.

Genes (27): ATOH1 CLIP1 CLIP2 DDX5 ECT2 HLF KHDRBS1 KHDRBS2 KHDRBS3 MAPT MED13 MOV10 NSF PHF10 PRKAG1 PRKAG2 PRRG4 RPLP1 SOCS5 ZBTB1 ZBTB24 ZBTB39 ZBTB45 ZNF133 ZNF343 ZNF460 ZNF708
Column: fnins-14-00068.nxml--Human_orthologs
Caption: inactivation. Among them, 38 are involved in the determinism of neurodevelopmental or neurodegenerative diseases (**Table 3**)  Orthologs of genetic interactors are associated with human diseasesTUBA4ABIN1CTNNB1ARV1ASPMATP1A3ATXN2SPTBN2TRAPPC9CENPECASKCDK5ADAT3PTRH2FRMPD4DNAJC5CYP27A1DCTN1EEF1A2FMR1ZBTB24AP3D1ABATGDI1HARSHNRNPKKIF11ADAM10CNTNAP2ADRA2BXYLT1PDK3PIEZO2HIVEP2SNRPBUBA1VAPBNAA10

Genes (38): ABAT ADAM10 ADAT3 ADRA2B AP3D1 ARV1 ASPM ATP1A3 ATXN2 BIN1 CASK CDK5 CENPE CNTNAP2 CTNNB1 CYP27A1 DCTN1 DNAJC5 EEF1A2 FMR1 FRMPD4 GDI1 HARS1 HIVEP2 HNRNPK KIF11 NAA10 PDK3 PIEZO2 PTRH2 SNRPB SPTBN2 TRAPPC9 TUBA4A UBA1 VAPB XYLT1 ZBTB24
Column: fnins-14-00068.nxml--Human_gene_symbol

Paper: PMC7026268
